Gene lists read by software from the paper's tables and supplementary files (Rummagene). Names were converted to human gene symbols, whatever the organism studied; row order is not kept.

Genes (17): ARG1, CCL17, CCR7, CD163, CD68, CD86, CDH5, ESR1, GAPDH, IL10, IL17A, IL1B, IL6, MRC1, NOS2, PTEN, TGFB1
Column: 12964_2025_2297_MOESM3_ESM.docx-0-ID

Paper: PMC12261844
